Source: Rummagene, which extracts columns of genes from supplementary tables. Genes are given as human symbols even where the study used another organism, and not in the table's order.

Genes (10): ABCA5 ABCA6 ADAM11 BST2 CD300C COTL1 CST3 GIMAP4 LGALS3 NEURL3
Column: EMS117977-supplement-Supplementary_Data2.xlsx-GeneSets_for_contaminant_ID-Unnamed_4
Caption: run the final BubbleMap analysis, we used a total of 24 selected gene sets (**Supplementary Data 2**)

Genes (10): ADIPOR2 CCR9 CDH1 CLEC4G CRYBG1 CYP27A1 GIMAP6 JCHAIN LY6D PTPN22
Column: EMS117977-supplement-Supplementary_Data2.xlsx-GeneSets_for_contaminant_ID-Unnamed_5
Caption: run the final BubbleMap analysis, we used a total of 24 selected gene sets (**Supplementary Data 2**)

Genes (8): ABHD15 CCL4 CHDH DOCK5 GIMAP7 GPR35 PTPRF TMSB10
Column: EMS117977-supplement-Supplementary_Data2.xlsx-GeneSets_for_contaminant_ID-Unnamed_6
Caption: run the final BubbleMap analysis, we used a total of 24 selected gene sets (**Supplementary Data 2**)

Genes (9): ABR AP1M2 CD300C CTSL DUSP2 GIMAP8 GPX1 LIFR S100A6
Column: EMS117977-supplement-Supplementary_Data2.xlsx-GeneSets_for_contaminant_ID-Unnamed_7
Caption: run the final BubbleMap analysis, we used a total of 24 selected gene sets (**Supplementary Data 2**)

Genes (8): ACAD8 APOD CDH1 COX6A2 ELMO1 GM2A GRM8 LAX1
Column: EMS117977-supplement-Supplementary_Data2.xlsx-GeneSets_for_contaminant_ID-Unnamed_8
Caption: run the final BubbleMap analysis, we used a total of 24 selected gene sets (**Supplementary Data 2**)

Genes (9): ABCA1 ACER3 ARHGAP32 CDIP1 CTSL DNTT FGL2 LCK SPI1
Column: EMS117977-supplement-Supplementary_Data2.xlsx-GeneSets_for_contaminant_ID-Unnamed_9
Caption: run the final BubbleMap analysis, we used a total of 24 selected gene sets (**Supplementary Data 2**)

Genes (10): ABLIM1 ACSL1 ANXA5 BHLHA15 CHDH HES1 KDR LY6S NLRC3 PLD4
Column: EMS117977-supplement-Supplementary_Data2.xlsx-GeneSets_for_contaminant_ID-Unnamed_10
Caption: run the final BubbleMap analysis, we used a total of 24 selected gene sets (**Supplementary Data 2**)

Genes (9): ACP5 ACTN1 BLNK CD48 CLCN5 HIVEP2 KLK1 PPP3CC RASSF4
Column: EMS117977-supplement-Supplementary_Data2.xlsx-GeneSets_for_contaminant_ID-Unnamed_11
Caption: run the final BubbleMap analysis, we used a total of 24 selected gene sets (**Supplementary Data 2**)

Genes (11): ADAM11 ADD1 CALCOCO1 CTSL EEPD1 FGFR1 IFITM3 IFNGR1 KLK1 SIDT1 TBC1D8
Column: EMS117977-supplement-Supplementary_Data2.xlsx-GeneSets_for_contaminant_ID-Unnamed_13
Caption: run the final BubbleMap analysis, we used a total of 24 selected gene sets (**Supplementary Data 2**)

Genes (10): ADAP2 ADD3 CAPN5 CD8A EPHA2 FCGRT FOS LFNG TIFAB ZDHHC18
Column: EMS117977-supplement-Supplementary_Data2.xlsx-GeneSets_for_contaminant_ID-Unnamed_14
Caption: run the final BubbleMap analysis, we used a total of 24 selected gene sets (**Supplementary Data 2**)

Genes (8): ADK AFF4 CARMIL1 CD300C DNTT ERBB3 IFI30 MYO1F
Column: EMS117977-supplement-Supplementary_Data2.xlsx-GeneSets_for_contaminant_ID-Unnamed_15
Caption: run the final BubbleMap analysis, we used a total of 24 selected gene sets (**Supplementary Data 2**)

Genes (8): ADSS1 AGO2 CCR2 CCR9 FADS2 POU2AF1 PTPN12 SMIM5
Column: EMS117977-supplement-Supplementary_Data2.xlsx-GeneSets_for_contaminant_ID-Unnamed_16
Caption: run the final BubbleMap analysis, we used a total of 24 selected gene sets (**Supplementary Data 2**)

Genes (7): AK8 AKNA CCR9 CD300C CD8B CST3 RGS3
Column: EMS117977-supplement-Supplementary_Data2.xlsx-GeneSets_for_contaminant_ID-Unnamed_18
Caption: run the final BubbleMap analysis, we used a total of 24 selected gene sets (**Supplementary Data 2**)

Genes (7): AKR1A1 ANGPTL1 CD33 EEPD1 FXYD5 OBSCN STK39
Column: EMS117977-supplement-Supplementary_Data2.xlsx-GeneSets_for_contaminant_ID-Unnamed_19
Caption: run the final BubbleMap analysis, we used a total of 24 selected gene sets (**Supplementary Data 2**)

Genes (8): ALOX5AP ARFGEF1 BTG1 CD8B EPHA2 GRIA3 HEXB TTC39B
Column: EMS117977-supplement-Supplementary_Data2.xlsx-GeneSets_for_contaminant_ID-Unnamed_21
Caption: run the final BubbleMap analysis, we used a total of 24 selected gene sets (**Supplementary Data 2**)

Genes (8): ALPK1 ARHGAP26 CDC14B CYBA ERBB3 FOXR1 GRM8 MACROH2A1
Column: EMS117977-supplement-Supplementary_Data2.xlsx-GeneSets_for_contaminant_ID-Unnamed_22
Caption: run the final BubbleMap analysis, we used a total of 24 selected gene sets (**Supplementary Data 2**)

Genes (7): ANXA2 ARHGAP4 CD300A CDH1 FADS2 HAVCR1 SRGN
Column: EMS117977-supplement-Supplementary_Data2.xlsx-GeneSets_for_contaminant_ID-Unnamed_23
Caption: run the final BubbleMap analysis, we used a total of 24 selected gene sets (**Supplementary Data 2**)

Genes (7): ANXA5 ARHGEF1 CDH5 FADS3 FGD2 HS3ST1 PLD4
Column: EMS117977-supplement-Supplementary_Data2.xlsx-GeneSets_for_contaminant_ID-Unnamed_24
Caption: run the final BubbleMap analysis, we used a total of 24 selected gene sets (**Supplementary Data 2**)

Genes (7): APBA1 ARHGEF18 CDHR5 H3-3A KLK1 PLXDC2 RPGRIP1
Column: EMS117977-supplement-Supplementary_Data2.xlsx-GeneSets_for_contaminant_ID-Unnamed_25
Caption: run the final BubbleMap analysis, we used a total of 24 selected gene sets (**Supplementary Data 2**)

Genes (6): ABAT ACTG1 ARHGEF3 CHDH SH3BP4 UBC
Column: EMS117977-supplement-Supplementary_Data2.xlsx-GeneSets_for_contaminant_ID-Unnamed_26
Caption: run the final BubbleMap analysis, we used a total of 24 selected gene sets (**Supplementary Data 2**)

Genes (7): ABCB4 ARHGAP29 ARRB1 CLEC10A GNB2 PLTP SCIMP
Column: EMS117977-supplement-Supplementary_Data2.xlsx-GeneSets_for_contaminant_ID-Unnamed_28
Caption: run the final BubbleMap analysis, we used a total of 24 selected gene sets (**Supplementary Data 2**)

Genes (9): ABHD8 ARHGAP5 ATP2B1 COX6A2 GPR155 LIFR MYCL RILPL2 S100A11
Column: EMS117977-supplement-Supplementary_Data2.xlsx-GeneSets_for_contaminant_ID-Unnamed_30
Caption: run the final BubbleMap analysis, we used a total of 24 selected gene sets (**Supplementary Data 2**)

Genes (9): ABCA1 ABLIM1 ARRDC4 B3GNT5 CTSL GRIA3 LRP8 PRKCA TSPO
Column: EMS117977-supplement-Supplementary_Data2.xlsx-GeneSets_for_contaminant_ID-Unnamed_31
Caption: run the final BubbleMap analysis, we used a total of 24 selected gene sets (**Supplementary Data 2**)

Genes (10): ABCA9 ACSL6 ASAH1 BACH2 CD4 CXXC5 GRM8 GRN LYNX1 YWHAH
Column: EMS117977-supplement-Supplementary_Data2.xlsx-GeneSets_for_contaminant_ID-Unnamed_32
Caption: run the final BubbleMap analysis, we used a total of 24 selected gene sets (**Supplementary Data 2**)

Genes (9): ABCC2 ACY1 ANXA6 ASPH BANK1 CYB561A3 FYB1 HAVCR1 PAQR5
Column: EMS117977-supplement-Supplementary_Data2.xlsx-GeneSets_for_contaminant_ID-Unnamed_33
Caption: run the final BubbleMap analysis, we used a total of 24 selected gene sets (**Supplementary Data 2**)

Genes (8): ACKR1 ADAMTSL2 ATOX1 BCAR3 HS3ST1 NUCB2 P2RY14 PLP2
Column: EMS117977-supplement-Supplementary_Data2.xlsx-GeneSets_for_contaminant_ID-Unnamed_34
Caption: run the final BubbleMap analysis, we used a total of 24 selected gene sets (**Supplementary Data 2**)

Genes (8): ACOT7 ADCY5 ATP13A2 BCL2 DNTT GPR171 KLK1 PAQR5
Column: EMS117977-supplement-Supplementary_Data2.xlsx-GeneSets_for_contaminant_ID-Unnamed_35
Caption: run the final BubbleMap analysis, we used a total of 24 selected gene sets (**Supplementary Data 2**)

Genes (6): ACP2 ADCY8 ATP1A3 BCL6 PDZD4 RNASE6
Column: EMS117977-supplement-Supplementary_Data2.xlsx-GeneSets_for_contaminant_ID-Unnamed_36
Caption: run the final BubbleMap analysis, we used a total of 24 selected gene sets (**Supplementary Data 2**)

Genes (6): ACVRL1 ADGRG1 ATP1B1 BEND5 MYH13 PIR
Column: EMS117977-supplement-Supplementary_Data2.xlsx-GeneSets_for_contaminant_ID-Unnamed_37
Caption: run the final BubbleMap analysis, we used a total of 24 selected gene sets (**Supplementary Data 2**)

Genes (7): ADAM22 ADK ATP2B4 BIN1 CCR9 KHK PTPRF
Column: EMS117977-supplement-Supplementary_Data2.xlsx-GeneSets_for_contaminant_ID-Unnamed_38
Caption: run the final BubbleMap analysis, we used a total of 24 selected gene sets (**Supplementary Data 2**)

Genes (7): ADAM23 ADRA1B ATP6AP2 BLK EDEM2 KLF6 RNF122
Column: EMS117977-supplement-Supplementary_Data2.xlsx-GeneSets_for_contaminant_ID-Unnamed_39
Caption: run the final BubbleMap analysis, we used a total of 24 selected gene sets (**Supplementary Data 2**)

Genes (8): ADAM8 ADSS1 ATRNL1 BRWD1 EEPD1 LIFR PNCK RUNX2
Column: EMS117977-supplement-Supplementary_Data2.xlsx-GeneSets_for_contaminant_ID-Unnamed_40
Caption: run the final BubbleMap analysis, we used a total of 24 selected gene sets (**Supplementary Data 2**)

Genes (7): ADAMTS13 ADTRP BTK CD69 EGFR LRP8 SCRN1
Column: EMS117977-supplement-Supplementary_Data2.xlsx-GeneSets_for_contaminant_ID-Unnamed_41
Caption: run the final BubbleMap analysis, we used a total of 24 selected gene sets (**Supplementary Data 2**)

Genes (7): ADAMTS14 B3GALNT1 BTLA EPHA2 GPR85 LAIR1 LYNX1
Column: EMS117977-supplement-Supplementary_Data2.xlsx-GeneSets_for_contaminant_ID-Unnamed_42
Caption: run the final BubbleMap analysis, we used a total of 24 selected gene sets (**Supplementary Data 2**)

Genes (8): ADAP1 AGBL1 BBS5 CAB39L DDR1 ERBB3 HSPA5 SLAMF9
Column: EMS117977-supplement-Supplementary_Data2.xlsx-GeneSets_for_contaminant_ID-Unnamed_43
Caption: run the final BubbleMap analysis, we used a total of 24 selected gene sets (**Supplementary Data 2**)

Genes (7): ADCY6 AGTRAP CABLES2 ERGIC1 NUCB2 PLAUR SLC41A2
Column: EMS117977-supplement-Supplementary_Data2.xlsx-GeneSets_for_contaminant_ID-Unnamed_44
Caption: run the final BubbleMap analysis, we used a total of 24 selected gene sets (**Supplementary Data 2**)

Genes (7): ADGB AHNAK BCR CACNA1I FADS2 OBSCN SLC49A4
Column: EMS117977-supplement-Supplementary_Data2.xlsx-GeneSets_for_contaminant_ID-Unnamed_45
Caption: run the final BubbleMap analysis, we used a total of 24 selected gene sets (**Supplementary Data 2**)

Genes (8): ADGRA2 AKAP12 BHLHA15 CAMK2D FADS3 PAQR5 SLCO4A1 ST8SIA1
Column: EMS117977-supplement-Supplementary_Data2.xlsx-GeneSets_for_contaminant_ID-Unnamed_46
Caption: run the final BubbleMap analysis, we used a total of 24 selected gene sets (**Supplementary Data 2**)

Genes (9): ADGRE1 ALKAL1 ATP1B1 BLOC1S2 GCM2 GOLM2 PDZD4 PRG2 SMIM5
Column: EMS117977-supplement-Supplementary_Data2.xlsx-GeneSets_for_contaminant_ID-Unnamed_47
Caption: run the final BubbleMap analysis, we used a total of 24 selected gene sets (**Supplementary Data 2**)

Genes (8): ADGRG6 BMPR2 CBX7 CCR5 CD8B FAM3C PIR TCF4
Column: EMS117977-supplement-Supplementary_Data2.xlsx-GeneSets_for_contaminant_ID-Unnamed_48
Caption: run the final BubbleMap analysis, we used a total of 24 selected gene sets (**Supplementary Data 2**)

Genes (9): ADGRL3 B2M BHLHE41 BST2 CC2D2B FCRLA PLS3 SLA2 TEX2
Column: EMS117977-supplement-Supplementary_Data2.xlsx-GeneSets_for_contaminant_ID-Unnamed_49
Caption: run the final BubbleMap analysis, we used a total of 24 selected gene sets (**Supplementary Data 2**)

Genes (8): ADM BTBD3 CCDC125 FOXRED2 IER5 LRRC15 PLXDC1 TUBGCP5
Column: EMS117977-supplement-Supplementary_Data2.xlsx-GeneSets_for_contaminant_ID-Unnamed_50
Caption: run the final BubbleMap analysis, we used a total of 24 selected gene sets (**Supplementary Data 2**)

Genes (8): ADORA2B CALCOCO1 CCM2 FYB2 PNCK SCRN1 SDC4 UPB1
Column: EMS117977-supplement-Supplementary_Data2.xlsx-GeneSets_for_contaminant_ID-Unnamed_51
Caption: run the final BubbleMap analysis, we used a total of 24 selected gene sets (**Supplementary Data 2**)

Genes (7): AEBP2 CAPN2 CCR6 CD4 GAPT PTPRF TBC1D8
Column: EMS117977-supplement-Supplementary_Data2.xlsx-GeneSets_for_contaminant_ID-Unnamed_52
Caption: run the final BubbleMap analysis, we used a total of 24 selected gene sets (**Supplementary Data 2**)

Genes (6): AFDN CARMIL1 CD19 GLIPR1 PTPRS VEGFD
Column: EMS117977-supplement-Supplementary_Data2.xlsx-GeneSets_for_contaminant_ID-Unnamed_53
Caption: run the final BubbleMap analysis, we used a total of 24 selected gene sets (**Supplementary Data 2**)

Genes (6): AGAP1 AMY2B CCDC122 CD2 RNF122 XBP1
Column: EMS117977-supplement-Supplementary_Data2.xlsx-GeneSets_for_contaminant_ID-Unnamed_54
Caption: run the final BubbleMap analysis, we used a total of 24 selected gene sets (**Supplementary Data 2**)

Genes (6): AGPAT4 CCDC88A CD22 HS3ST1 MT-ND1 RUNX2
Column: EMS117977-supplement-Supplementary_Data2.xlsx-GeneSets_for_contaminant_ID-Unnamed_55
Caption: run the final BubbleMap analysis, we used a total of 24 selected gene sets (**Supplementary Data 2**)

Genes (6): AHRR ANGPTL7 CCL3 CD24 CD300C SCRN1
Column: EMS117977-supplement-Supplementary_Data2.xlsx-GeneSets_for_contaminant_ID-Unnamed_56
Caption: run the final BubbleMap analysis, we used a total of 24 selected gene sets (**Supplementary Data 2**)

Genes (7): AIF1 ANKMY1 CCL4 CD55 SERINC5 SMIM22 TSPAN13
Column: EMS117977-supplement-Supplementary_Data2.xlsx-GeneSets_for_contaminant_ID-Unnamed_57
Caption: run the final BubbleMap analysis, we used a total of 24 selected gene sets (**Supplementary Data 2**)

Genes (5): AJUBA ANKUB1 ATP2A1 CCND1 RGS1
Column: EMS117977-supplement-Supplementary_Data2.xlsx-GeneSets_for_contaminant_ID-Unnamed_58
Caption: run the final BubbleMap analysis, we used a total of 24 selected gene sets (**Supplementary Data 2**)

Genes (6): ANXA9 CCR5 CD79B HERPUD1 RGS7BP SLC27A1
Column: EMS117977-supplement-Supplementary_Data2.xlsx-GeneSets_for_contaminant_ID-Unnamed_60
Caption: run the final BubbleMap analysis, we used a total of 24 selected gene sets (**Supplementary Data 2**)

Genes (6): ALOX5 CCR9 CD79A CD81 SLC41A2 STK17B
Column: EMS117977-supplement-Supplementary_Data2.xlsx-GeneSets_for_contaminant_ID-Unnamed_61
Caption: run the final BubbleMap analysis, we used a total of 24 selected gene sets (**Supplementary Data 2**)

Genes (5): AP1M2 CD200R1 CD84 RGS10 SLC49A4
Column: EMS117977-supplement-Supplementary_Data2.xlsx-GeneSets_for_contaminant_ID-Unnamed_62
Caption: run the final BubbleMap analysis, we used a total of 24 selected gene sets (**Supplementary Data 2**)

Genes (6): ALS2CL APBB2 CDC25B RAI2 SLCO4A1 ZFP36L1
Column: EMS117977-supplement-Supplementary_Data2.xlsx-GeneSets_for_contaminant_ID-Unnamed_63
Caption: run the final BubbleMap analysis, we used a total of 24 selected gene sets (**Supplementary Data 2**)

Genes (6): APOH CDCA7 CHST1 EEPD1 SMIM5 TRIB1
Column: EMS117977-supplement-Supplementary_Data2.xlsx-GeneSets_for_contaminant_ID-Unnamed_64
Caption: run the final BubbleMap analysis, we used a total of 24 selected gene sets (**Supplementary Data 2**)

Genes (5): ANK1 ARHGAP24 CDKL1 PTPRCAP SRL
Column: EMS117977-supplement-Supplementary_Data2.xlsx-GeneSets_for_contaminant_ID-Unnamed_65
Caption: run the final BubbleMap analysis, we used a total of 24 selected gene sets (**Supplementary Data 2**)

Genes (7): ANK2 ARHGEF10L CD28 CDT1 DNAJC7 PTAFR TCF4
Column: EMS117977-supplement-Supplementary_Data2.xlsx-GeneSets_for_contaminant_ID-Unnamed_66
Caption: run the final BubbleMap analysis, we used a total of 24 selected gene sets (**Supplementary Data 2**)

Genes (7): ANKRD33B ARHGEF5 CD300A CERS4 IRF1 TEX2 TMEM221
Column: EMS117977-supplement-Supplementary_Data2.xlsx-GeneSets_for_contaminant_ID-Unnamed_67
Caption: run the final BubbleMap analysis, we used a total of 24 selected gene sets (**Supplementary Data 2**)

Genes (7): ANKRD55 ARID3A CD300C CHD7 NOTCH3 SLAMF9 TUBGCP5
Column: EMS117977-supplement-Supplementary_Data2.xlsx-GeneSets_for_contaminant_ID-Unnamed_68
Caption: run the final BubbleMap analysis, we used a total of 24 selected gene sets (**Supplementary Data 2**)

Genes (7): ANPEP ARMC3 BTG2 CHST10 CLEC10A OOSP1 UPB1
Column: EMS117977-supplement-Supplementary_Data2.xlsx-GeneSets_for_contaminant_ID-Unnamed_69
Caption: run the final BubbleMap analysis, we used a total of 24 selected gene sets (**Supplementary Data 2**)

Genes (5): ANXA1 CD300LF CHST3 GNA11 PACSIN1
Column: EMS117977-supplement-Supplementary_Data2.xlsx-GeneSets_for_contaminant_ID-Unnamed_70
Caption: run the final BubbleMap analysis, we used a total of 24 selected gene sets (**Supplementary Data 2**)

Genes (7): ANXA3 ATP13A2 CD33 CD7 CLASP1 GNE TRIB2
Column: EMS117977-supplement-Supplementary_Data2.xlsx-GeneSets_for_contaminant_ID-Unnamed_71
Caption: run the final BubbleMap analysis, we used a total of 24 selected gene sets (**Supplementary Data 2**)

Genes (6): APH1B ATP1B1 CD276 CD4 CNN2 GPR52
Column: EMS117977-supplement-Supplementary_Data2.xlsx-GeneSets_for_contaminant_ID-Unnamed_72
Caption: run the final BubbleMap analysis, we used a total of 24 selected gene sets (**Supplementary Data 2**)

Genes (5): ATP1B2 CD44 CNN3 GRIA3 RASL11B
Column: EMS117977-supplement-Supplementary_Data2.xlsx-GeneSets_for_contaminant_ID-Unnamed_73
Caption: run the final BubbleMap analysis, we used a total of 24 selected gene sets (**Supplementary Data 2**)

Genes (7): APOBEC2 ATP2A1 CD68 CNR2 DUSP9 GRM8 TNFRSF17
Column: EMS117977-supplement-Supplementary_Data2.xlsx-GeneSets_for_contaminant_ID-Unnamed_74
Caption: run the final BubbleMap analysis, we used a total of 24 selected gene sets (**Supplementary Data 2**)

Genes (7): APOBR ATP2A3 CD7 COTL1 FBXL13 HAVCR1 TPST1
Column: EMS117977-supplement-Supplementary_Data2.xlsx-GeneSets_for_contaminant_ID-Unnamed_75
Caption: run the final BubbleMap analysis, we used a total of 24 selected gene sets (**Supplementary Data 2**)

Genes (5): APOE ATP2B4 CD8A CPM HIVEP3
Column: EMS117977-supplement-Supplementary_Data2.xlsx-GeneSets_for_contaminant_ID-Unnamed_76
Caption: run the final BubbleMap analysis, we used a total of 24 selected gene sets (**Supplementary Data 2**)

Genes (5): ATP8B2 CD8B CPSF2 HS3ST1 SRGAP3
Column: EMS117977-supplement-Supplementary_Data2.xlsx-GeneSets_for_contaminant_ID-Unnamed_77
Caption: run the final BubbleMap analysis, we used a total of 24 selected gene sets (**Supplementary Data 2**)

Genes (5): ATP9A CDC14B CR2 HVCN1 SMYD1
Column: EMS117977-supplement-Supplementary_Data2.xlsx-GeneSets_for_contaminant_ID-Unnamed_78
Caption: run the final BubbleMap analysis, we used a total of 24 selected gene sets (**Supplementary Data 2**)

Genes (5): APOLD1 B3GALNT1 CDH1 CSNK1G3 CTSL
Column: EMS117977-supplement-Supplementary_Data2.xlsx-GeneSets_for_contaminant_ID-Unnamed_80
Caption: run the final BubbleMap analysis, we used a total of 24 selected gene sets (**Supplementary Data 2**)

Genes (6): AQP3 B3GALT5 CDH23 CXCR5 IFNA14 KYNU
Column: EMS117977-supplement-Supplementary_Data2.xlsx-GeneSets_for_contaminant_ID-Unnamed_81
Caption: run the final BubbleMap analysis, we used a total of 24 selected gene sets (**Supplementary Data 2**)

Genes (5): ARHGAP22 B3GNT9 CDH5 CYP39A1 ZC3H12C
Column: EMS117977-supplement-Supplementary_Data2.xlsx-GeneSets_for_contaminant_ID-Unnamed_82
Caption: run the final BubbleMap analysis, we used a total of 24 selected gene sets (**Supplementary Data 2**)

Genes (5): ARHGAP28 ASNS CDS1 COL15A1 IFNA4
Column: EMS117977-supplement-Supplementary_Data2.xlsx-GeneSets_for_contaminant_ID-Unnamed_84
Caption: run the final BubbleMap analysis, we used a total of 24 selected gene sets (**Supplementary Data 2**)

Genes (6): ARHGAP31 BCAR3 CEP290 DCLK2 IFNA5 LRP8
Column: EMS117977-supplement-Supplementary_Data2.xlsx-GeneSets_for_contaminant_ID-Unnamed_85
Caption: run the final BubbleMap analysis, we used a total of 24 selected gene sets (**Supplementary Data 2**)

Genes (7): ARHGAP42 BCR CERS6 DDX11 IFNA6 RELN SACK1F
Column: EMS117977-supplement-Supplementary_Data2.xlsx-GeneSets_for_contaminant_ID-Unnamed_86
Caption: run the final BubbleMap analysis, we used a total of 24 selected gene sets (**Supplementary Data 2**)

Genes (5): ARHGEF17 BGLAP CFP IFNA7 RIGI
Column: EMS117977-supplement-Supplementary_Data2.xlsx-GeneSets_for_contaminant_ID-Unnamed_87
Caption: run the final BubbleMap analysis, we used a total of 24 selected gene sets (**Supplementary Data 2**)

Genes (7): ARHGEF40 BHLHA15 CD19 CHDH CLEC10A DOCK11 IL17RB
Column: EMS117977-supplement-Supplementary_Data2.xlsx-GeneSets_for_contaminant_ID-Unnamed_90
Caption: run the final BubbleMap analysis, we used a total of 24 selected gene sets (**Supplementary Data 2**)

Genes (6): ARL4C BLNK CLEC12A DOCK9 IL7R SLC22A12
Column: EMS117977-supplement-Supplementary_Data2.xlsx-GeneSets_for_contaminant_ID-Unnamed_91
Caption: run the final BubbleMap analysis, we used a total of 24 selected gene sets (**Supplementary Data 2**)

Genes (6): ARMCX4 BMP6 CCND1 CLEC9A DOK3 JADE1
Column: EMS117977-supplement-Supplementary_Data2.xlsx-GeneSets_for_contaminant_ID-Unnamed_92
Caption: run the final BubbleMap analysis, we used a total of 24 selected gene sets (**Supplementary Data 2**)

Genes (6): ARPIN BSN CLN3 DONSON KDM1B PLS3
Column: EMS117977-supplement-Supplementary_Data2.xlsx-GeneSets_for_contaminant_ID-Unnamed_93
Caption: run the final BubbleMap analysis, we used a total of 24 selected gene sets (**Supplementary Data 2**)

Genes (6): ARSB BST2 CLN8 DTX1 EVC KDR
Column: EMS117977-supplement-Supplementary_Data2.xlsx-GeneSets_for_contaminant_ID-Unnamed_94
Caption: run the final BubbleMap analysis, we used a total of 24 selected gene sets (**Supplementary Data 2**)

Genes (5): C8A CMTM3 DUSP2 EGFR KHK
Column: EMS117977-supplement-Supplementary_Data2.xlsx-GeneSets_for_contaminant_ID-Unnamed_95
Caption: run the final BubbleMap analysis, we used a total of 24 selected gene sets (**Supplementary Data 2**)

Genes (7): ASAP1 CABLES1 CCR10 COX6A2 DUSP4 KLHL42 SMIM5
Column: EMS117977-supplement-Supplementary_Data2.xlsx-GeneSets_for_contaminant_ID-Unnamed_96
Caption: run the final BubbleMap analysis, we used a total of 24 selected gene sets (**Supplementary Data 2**)

Genes (6): ASAP2 CACNA1D CPNE2 EBF1 KLK1 RASGRF1
Column: EMS117977-supplement-Supplementary_Data2.xlsx-GeneSets_for_contaminant_ID-Unnamed_97
Caption: run the final BubbleMap analysis, we used a total of 24 selected gene sets (**Supplementary Data 2**)

Genes (5): ASB2 CACNA2D4 CPQ EDARADD ROBO3
Column: EMS117977-supplement-Supplementary_Data2.xlsx-GeneSets_for_contaminant_ID-Unnamed_98
Caption: run the final BubbleMap analysis, we used a total of 24 selected gene sets (**Supplementary Data 2**)

Genes (5): ASGR2 CACNG6 CREG1 ELL3 LDHB
Column: EMS117977-supplement-Supplementary_Data2.xlsx-GeneSets_for_contaminant_ID-Unnamed_99
Caption: run the final BubbleMap analysis, we used a total of 24 selected gene sets (**Supplementary Data 2**)

Genes (6): ATF3 CAMKV CSF2RB ELMO1 FKBP11 LEFTY1
Column: EMS117977-supplement-Supplementary_Data2.xlsx-GeneSets_for_contaminant_ID-Unnamed_100
Caption: run the final BubbleMap analysis, we used a total of 24 selected gene sets (**Supplementary Data 2**)

Genes (5): ATP8B4 CTSB ENPP1 NR1I3 RUNX2
Column: EMS117977-supplement-Supplementary_Data2.xlsx-GeneSets_for_contaminant_ID-Unnamed_103
Caption: run the final BubbleMap analysis, we used a total of 24 selected gene sets (**Supplementary Data 2**)

Genes (5): AUNIP CARD11 CTSD ENTPD5 PIR
Column: EMS117977-supplement-Supplementary_Data2.xlsx-GeneSets_for_contaminant_ID-Unnamed_104
Caption: run the final BubbleMap analysis, we used a total of 24 selected gene sets (**Supplementary Data 2**)

Genes (6): AVPI1 CAV2 CKAP4 CTSH EPB41 FLT3
Column: EMS117977-supplement-Supplementary_Data2.xlsx-GeneSets_for_contaminant_ID-Unnamed_105
Caption: run the final BubbleMap analysis, we used a total of 24 selected gene sets (**Supplementary Data 2**)

Genes (5): CCDC9B CXCR3 ERC1 LEFTY1 P2RY6
Column: EMS117977-supplement-Supplementary_Data2.xlsx-GeneSets_for_contaminant_ID-Unnamed_107
Caption: run the final BubbleMap analysis, we used a total of 24 selected gene sets (**Supplementary Data 2**)

Genes (6): AXIN2 CCR10 CLEC9A CYFIP1 ESYT1 LIFR
Column: EMS117977-supplement-Supplementary_Data2.xlsx-GeneSets_for_contaminant_ID-Unnamed_108
Caption: run the final BubbleMap analysis, we used a total of 24 selected gene sets (**Supplementary Data 2**)

Genes (6): B3GALT1 CCR9 CYP27A1 ETS1 LRP8 MYO1E
Column: EMS117977-supplement-Supplementary_Data2.xlsx-GeneSets_for_contaminant_ID-Unnamed_109
Caption: run the final BubbleMap analysis, we used a total of 24 selected gene sets (**Supplementary Data 2**)

Genes (6): B4GALNT2 CCT6B COL17A1 ETS2 LY6D MYC
Column: EMS117977-supplement-Supplementary_Data2.xlsx-GeneSets_for_contaminant_ID-Unnamed_110
Caption: run the final BubbleMap analysis, we used a total of 24 selected gene sets (**Supplementary Data 2**)

Genes (5): B4GALNT4 CD109 CYP7B1 EZR LYNX1
Column: EMS117977-supplement-Supplementary_Data2.xlsx-GeneSets_for_contaminant_ID-Unnamed_111
Caption: run the final BubbleMap analysis, we used a total of 24 selected gene sets (**Supplementary Data 2**)

Genes (6): ANGPTL7 B4GALT4 CD164 CYTH4 EEIG1 MAN2A2
Column: EMS117977-supplement-Supplementary_Data2.xlsx-GeneSets_for_contaminant_ID-Unnamed_112
Caption: run the final BubbleMap analysis, we used a total of 24 selected gene sets (**Supplementary Data 2**)

Genes (6): BANK1 CD28 CDH5 DAP FHIP1B MTSS1
Column: EMS117977-supplement-Supplementary_Data2.xlsx-GeneSets_for_contaminant_ID-Unnamed_114
Caption: run the final BubbleMap analysis, we used a total of 24 selected gene sets (**Supplementary Data 2**)

Genes (5): BATF3 CD300C DCTN6 FANCB MYZAP
Column: EMS117977-supplement-Supplementary_Data2.xlsx-GeneSets_for_contaminant_ID-Unnamed_115
Caption: run the final BubbleMap analysis, we used a total of 24 selected gene sets (**Supplementary Data 2**)

Genes (5): BBS9 CD4 DDI2 E2F2 FANCM
Column: EMS117977-supplement-Supplementary_Data2.xlsx-GeneSets_for_contaminant_ID-Unnamed_116
Caption: run the final BubbleMap analysis, we used a total of 24 selected gene sets (**Supplementary Data 2**)

Genes (5): BCL6 CD69 DNASE1L3 FCMR SEMA4C
Column: EMS117977-supplement-Supplementary_Data2.xlsx-GeneSets_for_contaminant_ID-Unnamed_120
Caption: run the final BubbleMap analysis, we used a total of 24 selected gene sets (**Supplementary Data 2**)

Genes (5): BCO2 CDC14B DNTT FCRL1 ORAI3
Column: EMS117977-supplement-Supplementary_Data2.xlsx-GeneSets_for_contaminant_ID-Unnamed_121
Caption: run the final BubbleMap analysis, we used a total of 24 selected gene sets (**Supplementary Data 2**)

Genes (5): BEST1 CDH1 DOCK7 FCRL5 PACSIN1
Column: EMS117977-supplement-Supplementary_Data2.xlsx-GeneSets_for_contaminant_ID-Unnamed_122
Caption: run the final BubbleMap analysis, we used a total of 24 selected gene sets (**Supplementary Data 2**)

Genes (7): BHLHE22 C8A CDH3 DPY19L1 FFAR1 GIMAP4 PAQR5
Column: EMS117977-supplement-Supplementary_Data2.xlsx-GeneSets_for_contaminant_ID-Unnamed_123
Caption: run the final BubbleMap analysis, we used a total of 24 selected gene sets (**Supplementary Data 2**)

Genes (5): BICDL2 CDH5 DSE FLI1 PDZD4
Column: EMS117977-supplement-Supplementary_Data2.xlsx-GeneSets_for_contaminant_ID-Unnamed_124
Caption: run the final BubbleMap analysis, we used a total of 24 selected gene sets (**Supplementary Data 2**)

Genes (7): BMP1 CDHR5 DTX3 FLNA FUT1 MCTP2 PELI2
Column: EMS117977-supplement-Supplementary_Data2.xlsx-GeneSets_for_contaminant_ID-Unnamed_125
Caption: run the final BubbleMap analysis, we used a total of 24 selected gene sets (**Supplementary Data 2**)

Genes (7): BMP2 CDK20 DUSP5 FMNL3 PGAM2 SCN3A SLC43A1
Column: EMS117977-supplement-Supplementary_Data2.xlsx-GeneSets_for_contaminant_ID-Unnamed_126
Caption: run the final BubbleMap analysis, we used a total of 24 selected gene sets (**Supplementary Data 2**)

Genes (5): CEL DUSP9 FOXO1 PIR PTPRS
Column: EMS117977-supplement-Supplementary_Data2.xlsx-GeneSets_for_contaminant_ID-Unnamed_127
Caption: run the final BubbleMap analysis, we used a total of 24 selected gene sets (**Supplementary Data 2**)

Genes (5): BRSK1 CELA1 FOXP1 NIM1K PLS3
Column: EMS117977-supplement-Supplementary_Data2.xlsx-GeneSets_for_contaminant_ID-Unnamed_128
Caption: run the final BubbleMap analysis, we used a total of 24 selected gene sets (**Supplementary Data 2**)

Genes (5): CELA3B DYRK3 GBP3 GPM6A PRRG4
Column: EMS117977-supplement-Supplementary_Data2.xlsx-GeneSets_for_contaminant_ID-Unnamed_131
Caption: run the final BubbleMap analysis, we used a total of 24 selected gene sets (**Supplementary Data 2**)

Genes (5): CABP4 GDF11 IGF2R NPAS2 PRXL2C
Column: EMS117977-supplement-Supplementary_Data2.xlsx-GeneSets_for_contaminant_ID-Unnamed_132
Caption: run the final BubbleMap analysis, we used a total of 24 selected gene sets (**Supplementary Data 2**)

Genes (5): CADM3 CH25H ECH1 GGA2 PTPRF
Column: EMS117977-supplement-Supplementary_Data2.xlsx-GeneSets_for_contaminant_ID-Unnamed_133
Caption: run the final BubbleMap analysis, we used a total of 24 selected gene sets (**Supplementary Data 2**)

Genes (5): CAPNS2 CHDH EDEM2 GGCT PTPRS
Column: EMS117977-supplement-Supplementary_Data2.xlsx-GeneSets_for_contaminant_ID-Unnamed_134
Caption: run the final BubbleMap analysis, we used a total of 24 selected gene sets (**Supplementary Data 2**)

Paper: PMC7610367 (part 1 of 42)
